Gene lists read by software from the paper's tables and supplementary files (Rummagene). Names were converted to human gene symbols, whatever the organism studied; row order is not kept.

Genes (24): CD14, CD19, CD2, CD209, CD24, CD4, CD40, CD44, CD63, CD69, CD81, CD86, CD8A, CD9, F3, GP9, ITGA5, ITGB1, MCAM, NCAM1, PECAM1, PTPRC, ROR1, SELP
Column: 12282_2025_1724_MOESM1_ESM.docx-3-Antibody

Paper: PMC12394263
